Gene lists read by software from the paper's tables and supplementary files (Rummagene). Names were converted to human gene symbols, whatever the organism studied; row order is not kept.

Genes (1234): EPHB2, SRC, GH1, IL16, ITIH4, KYNU, CD244, KLK4, HHLA2, KEAP1, PRKCD, BMPR1A, APOM, FCGR2A, EFNA5, HIPK3, LGALS7, IL5RA, EPHA3, CD300C, CMPK1, ESAM, ADGRE5, MSR1, IGF1, PGM1, MIF, PRSS22, KLKB1, LCORL, WNT7A, LRIG3, IL17A, SOD1, EFNA4, CX3CL1, PIANP, POR, SPON1, TNFSF12, CDH1, CDC37, KLRK1, CNTN5, APOA1, ARPP19, TNFRSF10B, TFPI, CKAP2, CLIC1, C8A, CA6, FGF1, NMT1, CTSE, BIRC5, APP, TK1, TNC, PLA2G1B, FAM3D, TNFRSF1B, FGF7, JAM2, AKR1A1, ZAP70, IL12B, HSPA1A, CCL3L3, SIRPA, CAT, CXCL9, SUMO2, CTSA, CASP3, CHRDL1, ANXA2, PDIA3, DIABLO, GZMA, PRKCB, C9, DYRK3, GFRA2, MICA, IL17RB, CMA1, ULBP3, CCL16, STAB2, TSLP, AGRP, ANGPTL3, CAMK2A, VTN, CA9, MDK, BCL2L2, MAPT, AGT, COLEC11, GAS1, SIGLEC6, CSF1R, LGMN, C1R, LRP1B, IL10, IL7R, PDE7A, EFNA3, CHKB, TACSTD2, ARSA, NTF4, KLK7, PDPK1, MET, PLA2G2A, PCSK7, MAPK1, LSAMP, PRKCA, PRSS27, SERPINF2, AFP, CHI3L1, UBB, HPGD, HGF, TSHB, OPCML, ALDOA, CTSV, HSP90AB1, MAP2K2, LUM, MMP13, DAPK2, PRDX1, ADAMTS13, STC1, EIF5, NME1, TNFRSF1A, FUT5, SORCS2, HMGN1, ADAMTS1, NPPA, PGK1, ENTPD1, CAPN1, NEGR1, CLEC4M, CPB2, CCL25, BAD, PTN, CD22, KPNA2, IL7, KNG1, ANXA6, WFIKKN1, PRSS3, DLL1, CBX5, PDE1A, IGFBP3, PTH, METAP2, ABL1, ARTN, IRF1, CA13, LGALS8, GSK3A, MEPE, H1-2, TNFSF18, TNF, IL36R, SPHK2, UFM1, CD55, NR1D1, VSIR, SPOCK2, BMP1, JUN, FGF9, RXFP1, KIR3DL2, NTF3, EDA, FCGR1A, NANOG, CDK1, MATN3, FSHB, PRKCI, SIGLEC9, RASA1, SEMA6A, CDKN1B, PLA2G2E, AURKA, BTK, RPS3A, SHBG, THBS1, ING1, FGFR4, CCL14, SERPINA10, SFTPD, LIN7B, CNTN4, C3, PGLYRP1, CCL23, C2, GZMB, CD83, F7, IL37, UBE2N, MMEL1, LEP, KIT, PROS1, CADM3, JAM3, IL33R, CLEC7A, CST2, GAPDH, CAMK1D, JAG2, IFNL1, CTSC, FTCD, CPE, NCK1, EFNB1, BMP10, IDS, HPX, CCDC80, PGAM1, MAPKAPK5, PLAT, ANXA5, CTF1, ISG15, MIA, FCN1, SIGLEC1, VEGFC, CTSS, IL3, ADGRG5, GRN, ROR1, MCL1, CST1, MAPK14, MUC1, SERPIND1, LCN2, FGF12, PRDX5, MATN2, PPBP, HIF1A, KREMEN2, ADGRE2, FOLH1, PTK6, CST3, SELL, TPM2, FLT3, TPM4, PRKACA, HCK, LYVE1, NAAA, EIF4EBP2, L1CAM, THBS2, AIF1, MMP8, NTRK2, CST4, ICOS, PTPN1, CDK8, PRKCQ, STUB1, MSTN, DKK4, THPO, TGFB3, CHEK2, PROK1, KPNB1, IFNA2, TNFRSF13B, SGTA, CPNE1, EFNA2, CNTF, HDAC8, C7, IL9, S100A4, MAPK8, TNNI3, KIR3DS1, LAMA1, ASAH2, COL8A1, KRT18, NRCAM, NGF, LTF, ACP5, CCL21, CD177, TNFRSF6B, PRKAA2, GZMH, IL17RC, CCL1, PGF, POSTN, PAPPA, RTN4R, IMPDH1, CLU, MAPKAPK2, CHL1, IL22, MAP2K3, IL1A, AGER, ARG1, KIF23, SPTAN1, PEX5, IL20, IL20RA, IL34, TBP, DNAJB1, METAP1, IL12RB1, LRRTM1, RSPO4, NOTCH1, F5, CA1, ESR1, IL18RAP, ICAM1, ROBO2, PAK6, KLK13, BST1, TNFRSF12A, GOT1, LRPAP1, YES1, LPO, PRDX6, PDE9A, SFRP1, AK1, OCIAD1, LTBP4, IFNG, EGFR, MMP3, LILRB1, IGF1R, IL10RA, IGFBP4, PLA2G5, INSR, JAK2, VEGFD, SEZ6L2, ADAM9, TIMP2, YWHAE, PEBP1, CNTFR, CXCL13, CCL20, FGF16, PFDN5, HAT1, HEMK2, ANG, CEBPB, PRKCZ, CYCS, EPHB6, EPB41, ERBB4, MSN, RNASEH1, GRAP2, CKM, SHH, IGFBP7, PTK2, PA2G4, TGFB2, SERPINE2, ACVR1B, PDGFB, ENG, LTBR, CHIT1, WIF1, C6, PPID, BID, RAN, AURKB, KLK14, MFGE8, CCL8, DCTPP1, CTSF, VWF, MMP2, CD48, PGD, FER, AHSG, PRLR, NME2, SET, EIF4G2, IL1RAPL2, HSP90AA1, ELANE, PF4, CD70, COL23A1, AIP, HMOX2, CFC1, CRTAM, HK1, LYN, MAP2K4, SKP1, IL27, TGFBR2, LDHB, CA2, XCL1, SOD3, MAPK9, TYRO3, STIP1, IL27RA, TNFRSF18, IL17B, CDH15, APOL1, PLXNB2, LGALS4, TNFAIP6, CD200R1, SPINT2, EPOR, CRELD1, GPD1, FGF5, MDH1, CRYZL1, IGFBP1, TP53, CD207, SNX4, MFRP, MMP16, SERPING1, TNFSF14, IL22RA2, TGFB1, S100A9, CYP3A4, F3, FAM107A, ADAMTS4, FLT4, IFNGR1, TOP1, PRSS1, CFI, RAC3, ANXA1, VTA1, SYNCRIP, LILRB2, CCL18, SLAMF7, IGFBP5, PTEN, RPS7, CD86, LRP1, EGF, UFC1, PYY, GP1BA, IFNAR1, NAMPT, CNDP1, SMAD3, FCN3, SIGLEC14, LRP8, ADSL, FAM107B, ADAMTS15, CST7, AFM, MMP17, AMIGO2, HAPLN1, TNNI2, DBNL, ERP29, DSG1, CRIPTO, PON1, ADAMTS5, PLAU, LY9, PSMA1, TFF2, TYK2, CA4, ENTPD5, TIMP1, IL12RB2, WNK3, CCL19, C4A, SAA1, MBL2, KLK5, POMC, SERPINE1, SNAP25, SPARC, HBEGF, TPSB2, ALCAM, RPSA, PRTN3, LMAN2, AKR7A2, COMMD7, MMP14, FYN, GPI, PSPN, GPNMB, NR3C1, ENO2, MST1, AREG, HMGB1, NTRK3, TGFBR3, GRB2, DSC2, GHRL, FGR, HAAO, TFF3, EFNB3, TPI1, EPS15L1, PDCD1LG2, STAT1, HS6ST1, CTSD, HIBADH, SMOC1, PLA2G10, HINT1, ANGPT4, TGFBI, CCN6, CDC42BPB, SERPINC1, HSPD1, BCAR3, CFHR5, SPOCK1, SOST, CXCL10, SST, ZNRF3, NRG1, HSPB1, SLPI, FGF18, RPS3, STAT3, IL1RAP, SMPDL3A, FGF23, SLC25A18, DYNLL1, JAG1, LDLR, FLT3LG, RPS6KA3, FCAR, LIFR, SEMA5A, SERPINA7, H2AZ1, GNLY, EEF1B2, FGF2, MAPK11, CD33, IDUA, CCL11, RARRES2, TNFRSF14, PIK3CG, HJV, DUSP3, SOD2, TPSG1, AGR2, MBD4, FGFR2, GHR, GDNF, PSMD7, GRK2, PDXP, TMPRSS15, IL6, PDE4D, CSNK2A2, S100A7, IL4R, CD93, RNF43, ERBB2, PSME3, HNRNPA2B1, PPIE, SIRT2, COL18A1, TNFSF9, IMPDH2, TNFRSF11B, WFIKKN2, TNFRSF11A, YWHAZ, SEMA3E, MATK, EREG, LBP, ICAM5, CD209, CSK, MB, IL12A, SERPINF1, IL13RA1, VEGFA, CDH12, MYBPC1, CFH, SEMA3A, TEK, EPHA10, RAC1, FGF6, ERBB3, BMPER, CTSG, LGALS2, GDF9, IL1R2, LCK, PRKAA1, IL22RA1, RELT, SNCA, LGALS3, CCL2, PAFAH1B2, GDF15, FGFR1, IFNA10, EPHA5, IL19, TNFSF11, CCN4, BCL6, CASP10, CCL4L2, BMP6, CAMK2D, GFRA1, TPO, UBE2I, CRISP3, PIGR, CDH3, ADIPOQ, GDI2, ENPP7, HSD17B1, TNFRSF4, ARSB, NTRK1, XPNPEP1, SERPINA5, S100A12, PDGFRB, IL18BP, FLRT1, RET, FCER2, MDM2, FTH1, COLEC12, CXCL1, PRSS2, ATP5PO, NSFL1C, ESD, FASLG, GNS, IL17F, NCAM1, GP6, OSM, APOB, FLRT3, CNTN2, CADM1, BCL2A1, KLK6, CAMK1, GPC6, PSME1, CXCL8, SSRP1, PPY, ACP1, MICB, UBC, AKT1, NAPA, NCR1, CAPG, ANGPT2, HNRNPK, CDK5, CD80, NRXN3, MAPK13, CHST6, PIK3CA, IL3RA, EHMT2, NLGN4X, CD5L, NRG4, LCMT1, UNC5C, CAST, CDH6, EIF5A, IL25, SLAMF6, UCHL1, IL17RA, FSTL1, SPINT1, PPP3CA, SHC1, TNFRSF13C, PDK1, F11, SELP, IL11, MPL, PCNA, OMD, FAM3B, PI3, CCL13, IL1RN, RPS6KA5, KIRREL3, SERPINA4, TNFSF4, CD59, NXPH1, PTPN2, HBA1, SLITRK5, CCL5, LMNB1, GFAP, ARID3A, NOTCH3, PPA1, CCL28, GPC3, STAT6, PIAS4, CCL17, ENTPD3, PDGFRA, NCR3, TF, CLC, AMH, NID2, CNTN1, MAPK12, TG, CD47, PCSK9, BMP7, ACVRL1, CHST15, TKT, CA7, PIM1, IL18R1, CSRP3, NCR2, A2M, IGFBP2, PTGS2, CD36, LTA4H, SMAD2, CFP, SFN, DCN, DKK1, APOD, CD38, SLITRK1, VAV1, STK17B, HK2, FCRL3, GRP, NTN1, MAP3K7, HMGCR, BCAM, BMX, KLK11, PPIA, TXNDC12, ULBP2, EPHB4, RB1, IFNL2, DNAJC19, IL1R1, BSG, CCL26, ESM1, H2BC21, FGF4, ECE1, FGFR3, IL17RD, FST, CXCL6, RGMB, BGN, TAGLN2, MMP7, NUDCD3, THBS4, HAVCR2, ISLR2, LRRK2, GDF11, ATP5F1B, OLR1, PLCG1, YWHAQ, CAMKK1, FUT3, ICAM3, RSPO2, FCGR3B, PDXK, C5, VIP, DLL4, ACAN, ULBP1, MAPK3, CTSZ, CRLF2, HAMP, UNC5D, TNFRSF10D, IGF2R, BOC, DHH, IL2RA, HGFAC, PLAUR, PAK3, HNRNPAB, DPP7, NACA, CCNB1, KIR2DL4, IL17D, PTPN11, CFB, NOTCH2, FGF10, CRLF1, CSF3, SERPINA6, LAG3, CALR, TPM1, DDR1, ENO1, SPHK1, IL2RG, MASP1, MPO, MST1R, FGF19, IL13, NID1, RBM39, SCARB2, B2M, MMP10, CD63, MRC2, TNFRSF19, H3C1, MAP2K1, ASGR1, FGF20, ITGAV, BCL2L1, SCARF2, USP25, SNRPF, NTN4, MSLN, DDC, FCGR2B, DSCAM, SERPINA1, PARK7, CD27, BRF1, LRRTM3, ADM, GDF2, PSMA2, MRC1, HSPA8, TNFRSF21, CXCL16, CSF2, IFNGR2, PDE11A, DDR2, ANGPT1, IBSP, SCT, GSTA3, CLEC1B, IL24, CD84, EPHA2, ANGPTL4, MMP12, PLK1, AIMP1, BIRC7, FAP, IL2, RETN, IL36A, SBDS, CD200, BMPR2, CASP2, DYNLRB1, KDR, GCKR, TNFRSF17, LEPR, IL10RB, CSF3R, CDH2, ADAM12, VCAM1, TBK1, HRG, BIRC3, DPT, NRP1, IFNA7, PAK5, EIF4A3, CD109, CTSB, NRXN1, OLFM4, CDON, FRZB, TLR2, PTHLH, FABP5, RSPO3, TIE1, GPC2, BPI, SELE, AKT2, GDF5, GPT, CNDP2, PRKCG, LAYN, ICAM2, PPIF, RAD51, REN, UBE2G2, IL6ST, PDGFA, CXCL12, COTL1, ITGA1, YWHAB, CDK2, SIGLEC7, APCS, CSH1, IL36B, CFL1, BDNF, IL5, GSTP1, FSTL3, SCARF1, KAT6A, CCN2, INS, HSD17B10, ANP32B, CCL24, CFD, XRCC6, RBP4, PDE2A, FLRT2, ABL2, STK16, DKK3, FETUB, IL6R, AZU1, GREM1, IDE, UBE2L3, FGF17, ERAP1, CA3, C1QA, TNFSF13B, STX1A, CDNF, IL1B, NAGK, CXCL11, FABP3, CSF1, C1QBP, EFEMP1, RGMA, LGALS3BP, PDE5A, CCL3, BCAN, GPC5, EDAR, CCL22, PSMA6, LY86, CCL27, SH2D1A, CD40LG, IL15RA, DSC3, REG1A, MYC, SEMA6B, PLA2G7, GSN, SCGB2A1, ANK2, BTC, IL23R, CHEK1, ICOSLG, BGLAP, KLK3, PPP3R1, ACE2, EFNB2, CCL7, LHB, NBL1, MMP1, TNFSF8, TNFRSF9, TIMP3, LGALS9, ROBO3, PKM, CRP, CD226, TYMS, CHGA, TNFRSF8, AMN, PPIB, JAML, FABP1, TFF1, TNFSF15, LYPD3, PDE3A, MAPKAPK3, KLK8, TEC, NOG, PTPN6, LYZ, IGFBP6, H2AC25, ECM1, EPHA1, KLK12, CXCL5, FGG, EPO, SPP1, CST5, P4HB, GCG, BCL2, CXCL3, OAS1, SPARCL1, KLRF1, ETHE1, SECTM1, MED1, CA10, PECAM1, CD163, DDX19B, ITGA2B, PLXNC1, CAMK2B, HP, TNNT2, PDGFC, S100A6, PRL, CD274, IL4, TNFRSF10A, TGM3, ACY1, GFRA3, TLR4, HTRA2, CTLA4, IFNB1, ALB, EDA2R, CD4, CCL15, PES1, CRK, MMP9, KRAS, FAS, TPT1, CST6, DCTN2, CDH5, CHST2, DKKL1, EIF4H, FCN2, CTSH, REG4
Column: thnov09p6601s1.xlsx-Table_S2-Protein
Caption: Supplementary figures and tables  Click here for additional data file

Genes (341): FUT3, CPE, GPNMB, RPS3, XRCC6, PIK3CA, MMP2, EPHA2, DCN, PDIA3, PAFAH1B2, ANGPTL4, LUM, KLK13, EFNA4, CAMK2B, CADM1, PDXP, PRSS22, DCTPP1, CXCL1, C3, GRN, RPS7, HSD17B10, BCL2, SLPI, GDI2, PKM, PPIE, IL23R, TKT, EDAR, IGFBP6, UBE2N, CDKN1B, NSFL1C, FST, RELT, TNFSF8, FGF7, SPON1, HSPD1, IL15RA, TNFRSF1A, CSF3, STAT1, MRC2, IGFBP7, ANXA6, KLK8, CXCL6, FGF16, LCN2, TBP, IGFBP2, IL18BP, OAS1, STC1, RSPO2, SEZ6L2, ITGA1, CRK, HSP90AA1, IL24, BAD, PRKCZ, FLRT1, MMP7, GSTP1, STIP1, MSLN, SOD1, MAPK8, EIF4H, NLGN4X, TK1, CADM3, RSPO3, LTA4H, STAT6, TGFB3, DNAJB1, SIGLEC7, MICA, GPT, PDGFRA, TAGLN2, PLA2G2A, SPP1, XPNPEP1, GRB2, CD200, IL6, KYNU, BGN, EFNA2, RPS6KA3, IL1R1, HSPA1A, FLT3, CD47, PSMD7, BCAM, TNFRSF4, ACVR1B, TNFRSF8, EFNB2, STUB1, HSP90AB1, ENO2, SUMO2, FGF6, IL1RN, IMPDH2, IL2RG, NME2, LGMN, ESD, MATN2, UFC1, GAPDH, IL2RA, CDON, H1-2, CHI3L1, CXCL16, TNFRSF9, CTSS, CMA1, ULBP3, LDHB, HNRNPAB, DDX19B, ADGRE2, SPOCK2, PLAUR, GPC3, KIR2DL4, FSTL1, CPNE1, RAC3, LTBP4, EFEMP1, CD163, TIMP2, HEMK2, IL17D, ANXA5, COMMD7, EEF1B2, PPA1, CASP3, CA9, LY86, EPHB6, GFRA1, LRP1, APOM, ANXA1, THBS1, CCDC80, HSPB1, AREG, SERPING1, NAGK, EFNB1, SFN, PRKACA, SMAD3, SNX4, PRKCI, MMP3, LAYN, UCHL1, CD55, METAP2, CDK2, FGF4, FAS, YES1, CD48, FLRT2, HINT1, TGFB1, ROR1, LAMA1, TPI1, ATP5F1B, PGF, DUSP3, PDXK, CRLF2, TNC, CDC42BPB, PRDX1, COLEC12, LIN7B, HNRNPA2B1, SEMA5A, CAMKK1, CSF1, SIRT2, PARK7, HSPA8, PSMA6, S100A6, CXCL12, CCL26, YWHAB, KLK7, CHRDL1, CXCL8, RAC1, UFM1, HTRA2, ING1, SHC1, VTA1, KIF23, FLRT3, NBL1, IL33R, SOD3, STAT3, YWHAZ, PLAT, RBM39, PSMA2, EIF4G2, ADAM12, AKR1A1, AKT1, CAPG, PES1, SYNCRIP, BID, CXCL13, MAPK13, SCGB2A1, PSME1, MIF, SEMA6B, DSC2, PGK1, PTPN11, IMPDH1, ANGPT2, CFC1, GREM1, RPS6KA5, SFTPD, NAMPT, ENO1, MCL1, PFDN5, ATP5PO, TNFSF15, DYNLRB1, TNFRSF11A, DHH, UNC5C, HDAC8, ISG15, HK2, MDH1, SLITRK5, TNFRSF21, PPIF, YWHAQ, BOC, MSN, GPI, EPHB2, IL12B, SPINT2, FSTL3, TNFRSF10D, RPS3A, TIMP1, VSIR, PEBP1, IL3RA, NTN1, NUDCD3, CD84, YWHAE, TNFRSF1B, EFNA5, HPGD, UBE2I, ADAMTS15, MICB, EIF4A3, EPS15L1, ANXA2, TPT1, FTH1, DKK3, EFNB3, AIF1, LRPAP1, IL13RA1, ADSL, CAMK2A, PPP3CA, GNS, GAS1, RGMB, UBE2L3, IDS, CCL23, MAPK1, SIGLEC9, CSNK2A2, HAVCR2, EIF5, VEGFC, CD300C, JAM3, ALDOA, SSRP1, KLK11, MAPK3, IL1B, CTSB, DSC3, CAMK2D, CXCL10, KPNB1, SBDS, HMOX2, NACA, NID2, NRXN3, KREMEN2, FGF20, GPD1, COL23A1, THBS2, S100A4
Column: thnov09p6601s1.xlsx-Table_S3-Protein
Caption: Supplementary figures and tables  Click here for additional data file

Genes (324): CD84, ADSL, EPHA5, GSK3A, HS6ST1, TNFRSF13C, RASA1, PRSS22, PRDX6, MAPK3, PTPN6, SUMO2, SELP, GP6, BCL2, IL1R1, MET, MATN2, SPHK2, CNTN2, PI3, SNCA, NOG, PLA2G2A, BCAM, PRKCB, RAD51, MAPKAPK3, CHEK2, CD163, SFTPD, SOD1, ZAP70, RET, BPI, ACP1, SNAP25, IDE, KLK12, FAS, LTBR, CDK5, KLK3, ASGR1, TPT1, STAT6, ADAMTS1, EFNB2, IL22RA1, ESD, MED1, PPP3CA, GPC3, KIRREL3, KLRF1, SMAD3, ADAMTS13, CTSF, HDAC8, LTF, CFH, LUM, KPNB1, REG1A, FGF6, PON1, HBA1, ENPP7, PRDX1, CXCL3, MAPK8, SCARB2, LILRB2, GSTP1, EPHB6, CLIC1, CTSZ, EPHA1, ANGPT2, AMH, IL37, LRP1, IL3RA, IL22RA2, CPB2, ANXA5, MAPKAPK2, SERPINA10, DPP7, STK16, ICAM5, IL27, EFNA2, CMA1, GDF5, FGF16, SGTA, DCTN2, ARG1, SECTM1, UBE2L3, FSTL1, FLRT2, HAT1, TGFB3, CXCL5, C5, VTA1, CA4, CDK1, SEMA6A, MYBPC1, CCDC80, STAT3, KLK11, PLXNB2, CDK8, IL1RN, CSF3, DUSP3, LYN, XRCC6, COMMD7, TXNDC12, AKT2, TNFRSF18, KYNU, VEGFA, AK1, CRLF2, SIGLEC7, PKM, PRKAA2, PPIA, PLAUR, EFNA5, POSTN, CAMK2D, UBE2N, PDXP, CAMK2B, IL13RA1, SERPINE2, FSTL3, BTK, MMP9, HSPB1, LMAN2, NID2, CA3, CCL13, PDK1, NID1, TIMP1, RPS3, EPHB2, MRC1, CLEC1B, FGF12, PROS1, MMP14, IL1A, CD27, IFNGR1, EPHA2, CCL1, SPOCK1, CSF2, STX1A, EIF5, TNFRSF10D, CAT, HSD17B10, TBP, TNFAIP6, SMAD2, NCK1, DYNLL1, PTK2, MMP3, CCL28, CST5, THBS2, IGFBP4, IL23R, EFNA3, HPX, WNK3, NAGK, RAC3, CSK, CAMK2A, EIF4A3, AKR7A2, PAK5, PEBP1, HSPA1A, TNFSF8, TPM2, COL18A1, CCN2, APOM, PDE5A, DAPK2, EREG, SHH, AIF1, NRXN3, KRT18, POR, CNDP1, TAGLN2, RAN, OAS1, DDX19B, C4A, IL27RA, CTSS, FUT3, FGG, CD59, CHRDL1, CDON, CD63, HK2, PPID, EFNA4, CRLF1, PSMD7, FGR, NAPA, ARSB, MAP3K7, C6, ITGA2B, MMP16, CRP, UBB, SH2D1A, IFNB1, IL36A, STIP1, VAV1, TNFRSF12A, CAPG, CFB, VSIR, MAP2K1, ARSA, TNFRSF11B, HGF, CDH1, IL6, NLGN4X, PTN, RPSA, DSG1, CXCL16, ROR1, PIAS4, TGFB1, TEK, PRKCZ, SERPINA1, CA13, IL17RC, CCNB1, SEMA5A, FLRT3, TNC, PRKCQ, CA1, IL18R1, ICAM2, RPS7, MAPK14, LILRB1, RNASEH1, RAC1, LAYN, PDGFRA, C2, GDF15, ACVR1B, GDF11, ICAM3, ALB, HSPD1, CFP, LAMA1, TNFRSF8, NAAA, PLCG1, GFRA1, ADGRE5, CCL5, LGALS2, UFC1, DKK1, PGF, SERPIND1, TNFSF15, CASP2, IL16, STAT1, FGF23, GDI2, VWF, SRC, LCK, SERPING1, CD300C, APP, STK17B, CASP3, IFNL1, AKT1, PPIB, COLEC12, HAVCR2, ICOS, CKM, EGFR, PGAM1
Column: thnov09p6601s1.xlsx-Table_S4-Protein
Caption: Supplementary figures and tables  Click here for additional data file

Genes (213): PGLYRP1, MATN2, CD70, WIF1, CD93, PPY, UNC5C, CA2, PLAU, CTSZ, LGALS8, MB, FAS, EPHA2, CLEC1B, ROBO2, CTSF, IL6, IGFBP7, IL13RA1, KLK13, CST6, CTSC, ERBB4, MIA, ESM1, CXCL13, IGF1R, PARK7, RARRES2, LYN, CDH5, LY9, CD200R1, KLK6, CNTN1, GP6, EPHB4, EGF, EDA2R, ICAM2, TNFRSF4, SPINT2, CD207, KLK11, PLAUR, ACAN, METAP2, CASP3, ASAH2, RGMA, NRCAM, PDGFA, CDON, PECAM1, NID2, TNFSF13B, FSTL3, LYPD3, PDGFRB, AZU1, RELT, EFNA4, SCARF1, HTRA2, GDF15, DSC2, ADAMTS15, FASLG, GZMA, ULBP2, GRN, CXCL16, HGF, CD48, ADGRE5, WFIKKN1, BCAM, IL17RA, ANGPTL4, PCSK9, SFTPD, KYNU, BST1, WFIKKN2, MSTN, IL18BP, SIGLEC9, LDLR, FLT4, ERBB2, SIRPA, GZMH, ABL1, PPIB, S100A4, KDR, FLRT2, CD209, EPHB6, MMP2, RGMB, PRTN3, TFPI, STIP1, TNFRSF1B, CCL16, SELE, CD200, CCL21, MPO, DLL1, NAAA, SPOCK1, SPINT1, ICOSLG, CD38, MEPE, TNFRSF12A, SIGLEC1, TNFRSF11B, JAM2, PEBP1, NGF, IGF2R, MIF, LGALS4, IGFBP1, GFRA1, FRZB, CD163, RETN, NTRK2, CPE, CDH3, IGFBP2, ALCAM, HAVCR2, LTBR, COLEC12, CHIT1, CTSD, TNFRSF6B, CCL2, PI3, MFGE8, SCARF2, IL5RA, GDNF, CD300C, MSLN, CNTN4, SPON1, TNFRSF14, PTPN6, SELP, PDGFRA, IL2RA, RSPO3, MATN3, CD109, NTRK3, GZMB, TNFRSF21, TFF3, CNTN5, ARSA, DDR1, IL1R1, GFRA3, LAYN, TGFBR2, MSR1, ANXA1, LGMN, CRTAM, FCER2, IFNGR1, BCAN, LRPAP1, PLAT, CDH6, CSF3, ESAM, SPARC, DKK4, IL1R2, CTSS, SPP1, CADM3, MMP9, CA6, LGALS3, SCARB2, OMD, CCL15, TNFRSF19, AREG, GPNMB, RET, CD27, NOTCH3, ITGAV, CTSV, CD177, NBL1, APP, CCL24, P4HB, DKK3, ERBB3, MAPT, CHI3L1
Column: thnov09p6601s1.xlsx-Table_S5-Unnamed_0
Caption: Supplementary figures and tables  Click here for additional data file

Paper: PMC6771240 (part 1 of 2)
